Source: Rummagene, which extracts columns of genes from supplementary tables. Genes are given as human symbols even where the study used another organism, and not in the table's order.

Genes (13): PELI2 COL15A1 STAMBP EBF3 ABCB5 SV2C ERCC3 DAB2IP HIVEP3 TIMM50 LTBP1 SUPT5H THSD7A
Column: fgene-12-661497.nxml--Gene
Caption: SNPs that had suggestive associations (p × 10–4 or less) with all-cause mortality (Supplementary **Table 2**)  Clinically adjusted hazards of all-cause mortality among CAD cases for discovery-screened SNPsDAB2IPLTBP1B3GALTL/RXFP2SV2CHIVEP3PELI2GLRX3/MIR378CLINC01250ABCB5THSD7ASUPT5HSHB/ALDH1B1RMSTSTAMBPEBF3RPL37A/IGFBP2RPS16/SUPT5HTIMM50COL15A1ERCC3LOC729862/CDH6CDH20/RNF152

Paper: PMC8204081
